Paper: PMC12481025
Source: Rummagene, which extracts columns of genes from supplementary tables. Genes are given as human symbols even where the study used another organism, and not in the table's order.

Column: mmc1.pdf-3-CASP9
Genes (66): APAF1, APOA1, ATF6, BAX, BCL2L1, BID, CAMK2A, CASP3, CASP6, CASP8, CCL5, CD36, CD40, CD40LG, CDC42, CXCL8, CYBA, CYBB, CYCS, EIF2S1, ERN1, ERO1A, FAS, IL18, IL1B, IRAK4, IRF7, LDLR, LYN, MAP2K3, MAP2K7, MAPK1, MAPK14, MIB2, MYD88, NCF1, NFATC1, NFKB1, NFKBIA, NOS3, OLR1, PDPK1, POU2F3, PPARG, PTK2, PYCARD, RAP1A, RHOA, ROCK2, RXRA, SELE, SELP, SOD2, SRC, STAT3, TAB1, TAB2, TLR4, TLR6, TNF, TNFRSF1A, TNFSF10, TP53, TRAF3, TRAF6, XBP1
